Source: Rummagene, which extracts columns of genes from supplementary tables. Genes are given as human symbols even where the study used another organism, and not in the table's order.

Genes (67): ADA, AXIN1, BDNF, CASP8, CCL11, CCL19, CCL2, CCL20, CCL23, CCL25, CCL28, CCL4, CCL7, CD244, CD40, CD5, CD6, CDCP1, CSF1, CST5, CX3CL1, CXCL1, CXCL10, CXCL11, CXCL5, CXCL6, CXCL8, CXCL9, DNER, FGF19, FGF21, FGF23, FGF5, HGF, IL10, IL10RA, IL10RB, IL12B, IL13, IL15RA, IL17A, IL17C, IL18, IL18R1, IL20, IL5, IL6, IL7, KITLG, LIFR, LTA, MMP1, MMP10, NRTN, OSM, S100A12, SIRT2, SLAMF1, SULT1A1, TGFA, TNFRSF11B, TNFRSF9, TNFSF10, TNFSF11, TNFSF12, TNFSF14, VEGFA
Column: 13601_2019_250_MOESM1_ESM.docx-2-Protein
Caption: NAA had increased airway responsiveness to methacholine, reduced FEV**1**  Additional file 1. Table E1 Prevalence (%) of perceived food and cow´s milk hypersensitivity symptoms in the three groups included in the study. Fischer´s exact test was performed for comparison of the proportion of perceived cow´s milk symptoms in the NAA and AA groups. Table E2 Comparison of non-atopic asthmatics with any perceived food hypersensitivity with non-atopic asthmatics without food symptoms. Table E3 List of the inflammation-related proteins included in the study (Proseek Inflammation,Olink). p values for the adjusted ANOVA comparing the three groups before and after correction for multiple testing according to the Benjamin-Hochberg* procedure. See methods for more information. Table E4 Correlations (rho) between inflammatory markers in NAA. * p < 0.05, (*) p < 0.10

Paper: PMC6385459
